Paper: PMC10905006
Gene lists read by software from the paper's tables and supplementary files (Rummagene). Names were converted to human gene symbols, whatever the organism studied; row order is not kept.

Column: mmc1.pdf-0-Unnamed_1
Genes (6): AREG EREG GDF15 HBEGF SPP1 VEGFA
